Paper: PMC12143329
Source: Rummagene, which extracts columns of genes from supplementary tables. Genes are given as human symbols even where the study used another organism, and not in the table's order.

Column: main.nxml-Table_1-Gene_name
Genes (5): IL6, NLRP3, AKT1, SLC2A4, TLR4
